Paper: PMC3264655
Gene lists read by software from the paper's tables and supplementary files (Rummagene). Names were converted to human gene symbols, whatever the organism studied; row order is not kept.

Column: pone.0030880.s004.docx-0-Gene_Symbol
Caption: genes with bootstrap frequencies greater than 80% for their gene expression in regression models (**Table S1**)  Differentially expressed genes related to recurrence. (DOCX)  Click here for additional data file
Genes (94): GREB1L, PUM1, EPHB6, VKORC1, INF2, ZNF839, SLC27A2, WIPF2, UBE2D4, ATRN, TARP, TET3, MYOG, RPRM, AUTS2, SEC62, NFKBIL1, B4GALT1, GLE1, ZBTB7B, KRT17, UBXN4, LARP4B, CNPY2, TRIM46, IRF2BP1, SCAF11, RHOT1, FGFR2, CLDN9, KLK5, FZD9, TCF3, PACS2, ZNF365, P2RY2, GTF3C2, ATG12, SH3YL1, PPT1, ING1, ELMO2, KRT81, COL9A2, CELSR1, SUSD4, GJB3, MUC5AC, SUGP2, PADI3, SIK3, SSX2, TRIP11, MALT1, SOX11, STRN3, LENEP, CYP2A6, FABP3, PAK6, SNAPC2, DOCK6, ICAM4, IFIT1, FBXW7, TDRD7, NLRP2, SLC35F5, DUSP10, CERS6, KDM4B, EIF2AK2, CHST12, LUC7L3, IFIT2, ITCH, SCNM1, TRIM34, PGLS, OCA2, CLEC11A, GPBP1L1, ZNF254, COL2A1, ALCAM, BMP2, DENND1A, FEZ2, PNISR, THBS1, DIO1, SPTBN2, CLDN4, IFI6
